Paper: PMC7455413
Source: Rummagene, which extracts columns of genes from supplementary tables. Genes are given as human symbols even where the study used another organism, and not in the table's order.

Column: CCR3-8-1452-s003.xlsx-Sheet1-Gene_refGene
Caption: in the ALKBH3, ARHGAP1, MYBPC3, TTC9C, PITPNM1, VWDE, CDC40, SMPDL3A, and WISP3 genes (Table **S1**)  Table S1  Click here for additional data file
Genes (9): MYBPC3 PITPNM1 ALKBH3 ARHGAP1 TTC9C VWDE CDC40 CCN6 SMPDL3A
